Source: Rummagene, which extracts columns of genes from supplementary tables. Genes are given as human symbols even where the study used another organism, and not in the table's order.

Genes (160): PPP2R5B, E2F8, TPM2, ZDHHC14, SH2D3A, TRPV3, MAGOHB, HSD17B8, SLC6A12, SDCBP2, ZNF34, TUBA1A, H2AC13, CENPI, FAM167B, STARD8, PRSS8, IRS4, ALG10, IGFBP1, LASP1NB, FAM161A, ANKRD23, NTSR1, NCBP3, SERPINB8, MAGEA2B, FBXO4, VSIR, DPCD, H2BC12, AMIGO3, ZFP62, TMC8, BAIAP3, MBNL2, SERF1B, TBC1D30, CA5B, BAHCC1, PCDHGB3, SPINT1, CCNE2, LRRC56, PEAR1, AQP3, SPC24, PAQR5, CCHCR1, CDCA7, CUZD1, TEX9, PTX4, LCK, TANC2, CDYL2, AKAP7, RAD51, PSMB10, SH2D2A, DLX2, SMIM29, TPST2, SPIRE1, TINAGL1, TERT, ZNF680, TIPE3, OSCAR, BBOF1, MARS1, VSIG10, GPHRB, CSRP2, JAM3, ASF1B, POLD4, C5AR1, LPAR5, EDN1, ZMYND15, AXL, SPATA1, NUTM2B, ESCO2, EFNA2, RNF133, DALRD3, AADAT, LHFPL5, XPNPEP3, HMG20B, SLC4A5, MISP3, CD3D, L2HGDH, NRARP, DUSP13B, UGT1A6, SLC51B, EGR1, SLC35E4, TGFB3, NPR1, H2BC4, PLD1, SLX1B, NPIPB9, REXO5, ZNF563, LY6E, POC1B-GALNT4, EIF2A, TCTN1, MYB, STMN3, PRR22, AKR1C4, CARD11, HID1, PGLYRP2, SLC17A2, HIC1, LZTS3, TTC23, PLCE1, UPB1, LMTK3, MYO1A, TBC1D3C, S100A14, MNS1, ITPKA, TTC12, DPM3, CD24, PLEKHN1, CKMT1A, KLHDC7B, AHNAK2, RRAGD, ACSBG1, EVA1B, NAB2, SNRPD3, CCDC88A, RHBDF1, ARHGEF2, CD47, EPS8L1, ABHD11, MSLN, ZBED6, GSTA2, IGDCC4, PDGFRB, GINS1, SH3BP1, NCAN, ARMCX5-GPRASP2
Column: pone.0315534.s003.xlsx-si-NC-vs-si-Girdin-Table_S3_List_of_DEGs_from_RNA-seq_si-NC-vs-si-Girdin

Genes (170): AADAT, LASP1NB, SPATA1, SH2D3A, AKR1C4, SDCBP2, ANKRD23, IGFBP1, MUSTN1, STARD8, CDCA7, TPM2, AMIGO3, MBNL2, POLD4, EDN1, CKMT1A, ESCO2, AQP3, SERPINB8, SLC35E4, REXO5, IRS4, PLEKHN1, VSIG10, PLCE1, NCBP3, TANC2, IDS, ZNF680, ASF1B, RRAGD, CSRP2, POC1B-GALNT4, SNRPD3, TMC8, CCHCR1, EFNA2, VSIR, ZNF34, NAB2, TBCEL-TECTA, TBC1D3C, HIC1, PGLYRP2, MISP3, LY6E, ARHGEF2, FAM167B, TEX9, SMIM29, MSLN, SERF1B, HSD17B8, PAQR5, MARS1, TBC1D30, CARD11, NPR1, DPM3, BAHCC1, JAM3, NUTM2B, EPS8L1, TIPE3, DPCD, CD24, KLHDC7B, TRPV3, FAM161A, E2F8, NCAN, DDX19B, C5AR1, CDYL2, NTSR1, UPB1, PTX4, PEAR1, PCDHGB3, LPAR5, SERPINA5, ZBED6, SH2D2A, SPIRE1, MYO1A, PPP2R5B, RHBDF1, ZDHHC14, ABHD11, H2BC4, BAIAP3, MYB, SLC17A2, LCK, MTARC1, AHNAK2, HMG20B, TCTN1, CTDNEP1, DLX2, MNS1, PRR22, ALG10, TUT1, CCNE2, PPP3R1, UGT1A6, GSTA2, SPINT1, SLX1B, LRRC56, H2BC12, CD3D, TPST2, IGDCC4, EIF2A, MEF2B, FBXO4, CA5B, STMN3, PSMB10, TINAGL1, SLC6A12, GINS1, PLD1, AXL, TUBA1A, ITPKA, AKAP7, SLC4A5, MAGOHB, EVA1B, CUZD1, XPNPEP3, PRSS8, MAGEA2B, TERT, SH3BP1, ARMCX5-GPRASP2, CCDC88A, ZNF563, EGR1, CD47, DALRD3, PI4K2A, OSCAR, L2HGDH, ZFP62, TGFB3, RNF133, LHFPL5, ZMYND15, HID1, GPHRB, LMTK3, NRARP, RAD51, ACSBG1, H2AC13, PDGFRB, LZTS3, BBOF1, TTC23, S100A14, TTC12, SLC51B, NPIPB9, CENPI, SPC24
Column: pone.0315534.s003.xlsx-si-NC-vs-si-Girdin-Unnamed_18

Paper: PMC11642971
